Paper: PMC12741562
Gene lists read by software from the paper's tables and supplementary files (Rummagene). Names were converted to human gene symbols, whatever the organism studied; row order is not kept.

Column: supplementary_table_2_bbaf690.xlsx-Sheet1-Unnamed_2
Genes (21): PPRC1, SNRPA, RBFOX1, SAMD4A, LIN28A, FMR1, RBM45, FUS, G3BP2, RBM8A, ZC3H10, SRSF1, SRSF7, HNRNPLL, PABPN1, RBM4, HNRNPK, FXR2, RBM5, ANKHD1, SRSF9
